Paper: PMC6325884
Source: Rummagene, which extracts columns of genes from supplementary tables. Genes are given as human symbols even where the study used another organism, and not in the table's order.

Column: 12864_2018_5409_MOESM1_ESM.xlsx-Table_S3_CS_Sen_DE_243-Gene
Caption: passaged into replicative senescence or when treated with CSE at an early passage (Fig. **1**)  RNA-seq values and tests. Table S1. Normalized expression values from RNA-seq per transcript. Table S2. Genes with significant expression changes upon CSE exposure or senescence. Table S3. Genes with significant expression changes (FDR < 0.05) in both CSE and senescence. Table S4. Genes with the top 50 most stable expression differences between normal PHBEC, CSE, and senescence conditions. (XLSX 6038 kb)
Genes (241): AARS1, ABCC3, ACTA1, ADAM19, ADAMTS15, ADH7, ADM2, AKNA, AKR1B10, AKR1C2, ALDH1L1, ALDH1L2, ANKRD1, AQP3, ARFGEF3, ARHGEF16, ASNS, ATF3, BCAM, BCAT1, BEX2, BPGM, C1S, C2CD4C, CACNG4, CBS, CBX4, CDC20, CDH4, CENPE, CENPF, CHAC1, CLGN, CLU, CNN1, COL1A2, COL22A1, COL3A1, COL5A1, COL5A2, CRIP2, CSRP1, CTH, CTSC, CXCL14, CXCL8, CYP1A1, DRAM1, EGFR, EGLN3, EMP2, ENC1, ENTPD3, EPPK1, EPSTI1, ERN1, ERRFI1, ETS1, ETS2, FADS1, FAM110B, FANCE, FBN1, FGFBP1, FGFR3, FIBIN, FILIP1L, FLOT1, FOXA2, FOXO1, FST, FTH1, FYB1, G6PD, GABRE, GBP1, GBP6, GCLC, GNB4, GPC4, GPC6, GPCPD1, GPNMB, GSR, H1-0, HES6, HKDC1, HMOX1, HSPA13, ID4, IFI27, IFIT1, IGFBP6, IL1B, IL1RN, IL32, IL6, IMPA2, INHBA, IQGAP3, IVNS1ABP, JDP2, KANK4, KCNG1, KCNIP4, KIF21B, KIF23, KIF4A, KLF4, KLK10, KRT13, KRT4, KRT80, KYNU, L1CAM, LAMA1, LAMP3, LCP1, LFNG, LOX, LOXL4, LPCAT1, LRAT, LRIG3, LTBP1, LTBP2, LURAP1L, MAP1B, MEIS3, MFAP2, MLLT11, MMP1, MMP10, MOCOS, MSRB3, MTHFD2, MX1, MYL9, MYLK, NAV2, NEBL, NFIL3, NIBAN1, NNMT, NRBP2, NRCAM, NSD2, NTM, NUPR1, OSBP2, OTUB2, P4HA2, PALM, PCK2, PDPN, PHGDH, PHLDA2, PHYHIP, PIK3IP1, PIR, PITPNM3, PITX1, PLAT, PLCB4, PLK1, POPDC1, POPDC3, POSTN, POU2F2, PPARGC1A, PRR11, PRXL2A, PSAT1, PTGES, PXDN, RAPGEFL1, RBM24, RBM47, RHOB, RPS6KA2, RTKN2, S100A12, S100A8, S100A9, SCARB1, SCD5, SCN9A, SEMA6A, SEMA6D, SERPINB4, SERPINE2, SESN2, SGK1, SH3BGR, SLC13A5, SLC16A14, SLC1A4, SLC6A6, SLC7A1, SLC7A11, SLCO2A1, SLIT3, SNTB1, SPARC, SPIRE1, SPOCD1, SPOCK1, SPRR1A, SPRR1B, SPRR3, SRGAP3, STC2, STK38L, STMN1, SUGCT, SULF2, SULT2B1, SYBU, SYNE3, SYT1, TACC1, TAGLN, TCEA1, TENM2, TFRC, TGM1, TMPRSS4, TNFAIP3, TNFSF10, TRIB3, TRMT9B, TSKU, TSLP, TSPAN2, TSPAN7, TUBA1A, TUBA8, TUBB3, UNC5B, UPP1, UST

Column: 12864_2018_5409_MOESM1_ESM.xlsx-Table_S4_Top_50_DR-Gene
Genes (50): ABCB6, ADGRA3, AKR1C1, AKR1C4, ANGPTL4, APP, BPIFB1, CATSPERE, CBR3, CUTC, CYGB, CYP1A1, ETAA1, FOXB1, G6PD, GCLC, GCLM, GJC1, GSR, GUCA1C, H4C4, KDELR3, L1CAM, LRRC8A, MAP2, ME1, MFAP5, MPZL1, NQO1, NTHL1, OSGIN1, PAGR1, PGD, PLOD2, RALA, SLC46A3, SLC48A1, SLC6A6, SRXN1, STOM, SYT1, TACO1, TREX1, TSPAN7, TTBK1, TXNRD1, UGDH, WSCD1, ZNF280C, ZPLD1
